Paper: PMC11557520
Source: Rummagene, which extracts columns of genes from supplementary tables. Genes are given as human symbols even where the study used another organism, and not in the table's order.

Column: Table1.xlsx-Sheet1-Unnamed_3
Genes (14): SDCBP KLF6 CD82 CRYBG1 RECK CDK2AP1 IL24 MMP11 CADM1 ST7 ST18 ST13 ST14 DENND2B
